Paper: PMC7403317 (part 8 of 10)
Source: Rummagene, which extracts columns of genes from supplementary tables. Genes are given as human symbols even where the study used another organism, and not in the table's order.

Column: 41598_2020_69905_MOESM5_ESM.xlsx-3_3-Unnamed_24
Caption: MIR205HG and PCAT18 in both cohorts (R > 0.3 p-value < 0.05) (Supplementary data **3.1**)  Supplementary Data 3
Genes (1827): A1CF, A2ML1, AAGAB, AASDH, ABAT, ABCA10, ABCA13, ABCA5, ABCA9, ABCC11, ABCC4, ABCC6, ABCD4, ABCE1, ABCF2, ABCG2, ABHD8, ABLIM3, ABRACL, ACAA1, ACADVL, ACAP3, ACBD6, ACE2, ACIN1, ACOT13, ACOT8, ACOX2, ACTN3, ACTR3, ACTR3B, ACY3, ADAMTS19, ADCY6, ADCY9, ADCYAP1R1, ADH6, ADIPOQ, ADIPOR2, ADNP, ADO, ADRB3, ADRM1, ADSL, AFF4, AFM, AGK, AHCTF1, AHRR, AHSA1, AHSP, AIM2, AIMP2, AJM1, AKAP11, AKAP12, AKAP3, AKR1E2, AKR7A2, AKR7A3, AKT1, ALDH16A1, ALDH1L2, ALG2, ALG3, ALX1, AMER1, AMER2, AMMECR1L, AMT, ANAPC1, ANAPC2, ANAPC4, ANGPT1, ANKDD1B, ANKHD1, ANKIB1, ANKRA2, ANKRD2, ANKRD29, ANKRD7, ANP32E, ANXA1, ANXA3, AP1S3, AP3B2, APBB1, APBB2, APLF, APLN, APOBEC3C, APOBEC3F, APOL5, APPL1, APPL2, APRT, AQP1, AQP7, AQP9, ARB2A, ARFIP1, ARHGAP28, ARHGEF16, ARHGEF33, ARHGEF4, ARIH2, ARL14EPL, ARL2, ARL3, ARL5B, ARL6IP6, ARL9, ARMC5, ARMC9, ARMCX4, ARPC2, ART3, ART5, ASCC1, ASH1L, ASIP, ASNS, ATAD3A, ATF4, ATF6B, ATG14, ATG16L1, ATG2B, ATG3, ATG9A, ATIC, ATL2, ATP1A2, ATP1B3, ATP6V0A1, ATP6V1C2, ATP6V1F, ATP7A, ATP9B, AXIN2, B2M, B3GAT2, B4GALT2, B9D2, BAG2, BAHCC1, BAMBI, BANF1, BAP1, BARX2, BATF2, BCAM, BCAS1, BCAT1, BCL2L14, BET1, BET1L, BID, BIN1, BIRC2, BIRC3, BMAL2, BMI1, BMPR1B, BOLA3, BOP1, BPGM, BPI, BRDT, BRF1, BRWD1, BSND, BTBD6, BTBD8, BTF3L4, BTNL8, BTRC, C10orf53, C10orf62, C11orf24, C11orf68, C12orf60, C17orf78, C19orf38, C19orf53, C19orf81, C1QBP, C1QTNF3, C1orf198, C1orf21, C21orf140, C22orf31, C22orf39, C2CD4D, C3orf18, C3orf62, C4BPB, C5orf63, C8orf33, C9orf57, CA5A, CA7, CABP4, CACNA1C, CALCOCO1, CALML5, CALML6, CALU, CALY, CAPN11, CAPN6, CARM1, CASP2, CASP9, CAST, CATSPERQ, CBLL2, CBR4, CBX8, CBY2, CCDC106, CCDC127, CCDC171, CCDC175, CCDC181, CCDC39, CCDC40, CCDC51, CCDC61, CCDC66, CCDC71, CCDC71L, CCDC86, CCDC88C, CCDC9, CCDC90B, CCDC91, CCDC93, CCIN, CCKBR, CCL18, CCL2, CCL20, CCL3L1, CCL3L3, CCL4L2, CCL7, CCL8, CCN6, CCNDBP1, CCNQ, CCNYL1, CCR1, CCT4, CCT7, CD180, CD274, CD28, CD70, CD83, CD8B, CD99, CD99L2, CDC123, CDC20, CDC42BPB, CDC42EP1, CDC45, CDH23, CDH7, CDK20, CDK6, CDKL3, CDKN1C, CELA1, CELSR3, CEP41, CEP43, CERKL, CES2, CFAP141, CFAP68, CHAC1, CHCHD10, CHCHD3, CHCHD4, CHD2, CHD6, CHI3L1, CHIA, CHID1, CHMP4C, CHORDC1, CHPF, CHRNA1, CHST13, CIAO1, CIMAP1A, CIRBP, CISD1, CISH, CKMT1A, CKS2, CLASP2, CLCN3, CLCN4, CLCN6, CLDN1, CLDN11, CLDN20, CLDN23, CLDN25, CLDN3, CLEC19A, CLEC2D, CLEC4E, CLEC5A, CLEC6A, CLEC7A, CLK1, CLK4, CLPB, CLUH, CMAS, CMPK2, CMSS1, CNNM1, CNOT11, CNOT4, CNPPD1, CNTD1, COA6, COA7, COG3, COL16A1, COL22A1, COL4A5, COLGALT1, COMMD3, COQ6, COQ7, COX10, COX7B2, CPA4, CPE, CPLANE1, CPLX4, CPT2, CPVL, CREB3L2, CREB3L3, CRYAB, CRYZL1, CSAD, CSNK1A1, CT83, CTPS2, CTRB2, CTSC, CTSS, CTTNBP2, CTXN1, CUL1, CUL4B, CXADR, CXCL11, CXCL13, CXCL3, CXXC5, CXorf49, CXorf49B, CYB5R2, CYP1A1, CYP21A2, CYP27A1, CYP27C1, CYP2A6, CYP39A1, CYP7A1, CYREN, CYTH2, DAOA, DAPP1, DARS1, DAZ2, DAZ4, DBR1, DCDC1, DCDC2B, DCHS2, DCP1B, DDB2, DDC, DDI1, DDIAS, DDX17, DDX18, DDX21, DDX46, DDX60L, DENND6A, DESI2, DET1, DGAT2, DGKD, DGKH, DGUOK, DHCR7, DHRSX, DIMT1, DIP2A, DIP2C, DIPK2A, DISP1, DKC1, DKK4, DLX3, DNAAF1, DNAH17, DNAJB14, DNAJC10, DNAJC12, DNAJC14, DNAJC17, DNAJC18, DNAJC2, DNAJC27, DNAJC5, DNAJC5G, DNAL1, DND1, DNTTIP2, DOCK6, DOK1, DPF1, DPH3, DPPA3, DPPA4, DRC10, DRC12, DSC1, DSC2, DSCC1, DTD1, DTX3, DUT, DUXA, DYRK4, DYSF, E2F5, EBLN1, EBNA1BP2, ECHDC2, EDEM2, EEF1G, EFCAB11, EFNA5, EHMT1, EIF2AK2, EIF2B5, EIF2S2, EIF3H, EIF4G3, EIF5A, ELAVL4, ELF2, ELF5, ELFN1, ELK1, ELL3, ELOVL5, ELOVL7, ELP2, EML2, EML4, EN1, ENTPD8, ENTREP1, EPB41L4A, EPCAM, EPHX3, EPRS1, EPSTI1, ERC1, ERGIC2, ERICH2, ERMARD, ERP27, ERP44, ESRP1, ESS2, ESX1, ETNK2, ETV4, ETV6, ETV7, EVA1B, EVL, EXD1, EXOC1, EXOC2, EXOC3, EXOC3L4, EXOC6, EXT1, FABP5, FAM110B, FAM114A2, FAM120B, FAM13B, FAM153A, FAM161B, FAM163A, FAM185A, FAM193A, FAM209A, FAM222B, FAM229A, FAM25A, FAM47E, FAM86B1, FAM86B2, FANCF, FARSA, FARSB, FASLG, FASTKD2, FASTKD4, FAT4, FBXL14, FBXL17, FBXO15, FBXO21, FBXO24, FBXO42, FCGR3B, FCHSD2, FDCSP, FERRY3, FGF17, FGFR3, FH, FHDC1, FJX1, FKBP10, FKBP11, FLRT2, FLYWCH1, FMNL2, FNIP1, FOXC1, FOXD2, FOXE1, FOXG1, FOXL2NB, FOXM1, FOXN1, FRA10AC1, FRYL, FSCN1, FTL, FTSJ1, FUT4, FUT6, FXN, FZD7, GAB1, GABRA4, GABRP, GAGE12F, GAL, GALE, GALNT18, GALNT3, GAPDH, GAS7, GATAD1, GATD3, GBE1, GBP1, GBP4, GCA, GCFC2, GCKR, GCLM, GDF7, GDPD3, GEMIN8, GET1, GFRAL, GGNBP2, GGPS1, GIGYF1, GIGYF2, GIT1, GJA10, GJB1, GJB3, GJB5, GK, GLIPR2, GLRX5, GLS, GLT8D1, GLYCTK, GMPR, GNG13, GNGT1, GNL2, GNL3L, GNPTAB, GOLT1B, GP2, GPA33, GPALPP1, GPBP1, GPR135, GPR63, GPRASP1, GPRASP2, GRB7, GRIK2, GRK6, GRM7, GSC, GSPT2, GSTK1, GSTM2, GSTM4, GSTM5, GSTP1, GSTT2, GSTT2B, GTF2E1, GTF2IRD2B, GTPBP4, GTPBP6, GTPBP8, GTSF1, GUCY1A1, GYPA, GZMH, H2AC13, H2AC14, H2AC16, H2BC14, H2BC15, H2BC26, H4C11, H4C12, H4C2, HAPLN3, HAPSTR1, HARBI1, HARS1, HARS2, HCCS, HDAC11, HEATR1, HECTD2, HECTD4, HEMK1, HERC1, HERC3, HERC6, HERPUD2, HES2, HGH1, HIGD1B, HLA-B, HLA-DRA, HMBOX1, HMGA1, HMGN1, HMGXB3, HMMR, HMOX1, HNRNPA1, HNRNPD, HNRNPH1, HNRNPR, HOXA13, HOXB3, HOXB6, HOXC5, HOXD3, HPRT1, HPS3, HPSE, HRH4, HS6ST3, HSD17B12, HSF1, HSFX1, HSFX2, HSPA8, HSPD1, HSPG2, HTATIP2, HTR1F, HYI, IARS1, ICAM2, ICOS, IDO1, IFI16, IFI30, IFI44L, IFIH1, IFITM1, IFNA10, IFNAR2, IFNG, IFNL3, IFNW1, IFT172, IFT81, IGFBP4, IGLL5, IGSF23, IGSF9, IKBKB, IKZF3, IL11, IL12RB2, IL17D, IL1B, IL1RAPL1, IL1RN, IL27RA, IL3, IL32, IL7, ILKAP, IMP4, IMPDH1, INA, ING2, INO80E, INPP1, INPP5E, INSIG1, INSYN2B, IP6K1, IP6K2, IPMK, IPO4, IQCC, IRF5, ISCA1, ISG15, ITGB8, ITIH1, ITPK1, ITSN1, IZUMO3, JMJD4, JOSD1, JPH1, JPH4, KANK2, KANSL3, KAT8, KATNIP, KCMF1, KCNE2, KCNG2, KCNG3, KCNIP2, KCNJ11, KCNJ12, KCNJ15, KCNK1, KCNK12, KCNQ4, KCTD2, KCTD3, KCTD6, KDELR3, KDM3B, KDM4B, KDM8, KIAA1328, KIF13B, KIF2A, KIF3A, KIR2DL4, KISS1, KIZ, KLC1, KLF1, KLHDC7B, KLHDC8B, KLHL21, KLHL41, KLK1, KLK6, KLK7, KLRF1, KRCC1, KREMEN2, KRT15, KRT2, KRT222, KRT23, KRT33B, KRT40, KRT71, KRT75, KRTAP1-1, KRTAP19-5, KRTAP2-3, KRTAP4-12, KRTCAP3, KXD1, L3MBTL2, L3MBTL4, LACTB2, LAD1, LAG3, LAMA3, LAMB1, LAMP3, LCAT, LCE2A, LCE3B, LCN10, LCN15, LCN2, LCOR, LCP1, LDHB, LDLRAD3, LEMD1, LENG1, LENG8, LGALS1, LGALS9, LGALS9B, LGALS9C, LGALSL, LGMN, LGR5, LHFPL2, LHFPL5, LIF, LIMA1, LIMS1, LIMS3, LIPK, LIPM, LMO3, LMO4, LOXHD1, LRATD1, LRCOL1, LRP2BP, LRP4, LRP6, LRP8, LRPPRC, LRRC20, LRRC31, LRRC4C, LRRC61, LRRC8B, LRRCC1, LSM12, LSR, LSS, LTBR, LTC4S, LY6D, LYAR, LYPD1, LYPD4, LYPD6, LYZ, LYZL2, M6PR, MACROH2A1, MAD2L1, MAF1, MAG, MAGEA12, MAL2, MALRD1, MAN2C1, MAP2K5, MAP3K1, MAP3K4, MAPK8IP3, MAPKBP1, MARCHF6, MARK3, MARS2, MAST1, MATN3, MCM9, MDGA1, ME2, MECOM, MED12L, MED21, MEOX1, METTL21A, METTL4, METTL5, METTL8, MGST1, MICU2, MIER1, MIER2, MIER3, MITD1, MITF, MLF2, MLH3, MLKL, MMP17, MMP20, MMP7, MNX1, MOB1A, MOCS1, MORF4L2, MORN1, MOSMO, MPHOSPH10, MPHOSPH8, MPP2, MPP3, MRPL13, MRPL17, MRPL19, MRPL21, MRPL34, MRPL4, MRPL40, MRPL51, MRPS15, MRPS18B, MRPS33, MRPS34, MRPS35, MRPS5, MS4A2, MSANTD3, MSANTD4, MSL3, MST1, MT1A, MT1B, MT1E, MT1F, MT1G, MT1H, MT1HL1, MT1M, MT1X, MT2A, MT4, MTA1, MTARC2, MTCH2, MTERF2, MTF1, MTFR2, MTG2, MTHFD2, MTIF2, MTMR10, MTMR4, MTMR7, MTMR8, MTPN, MTX3, MUC15, MUC16, MX2, MYC, MYCN, MYD88, MYF6, MYL6, MYLIP, MYO10, MYO15B, MYO7A, MYOZ1, N4BP1, N4BP2, N4BP2L1, N4BP2L2, NAA50, NAT10, NBPF11, NBPF14, NBPF8, NCAM2, NCAPD2, NCAPH, NCK2, NCKAP5L, NCOA3, NCOR1, NCOR2, NDUFA9, NDUFAF2, NDUFAF4, NDUFB11, NDUFB9, NECAB3, NEK1, NEK10, NEK4, NEK9, NF1, NFE2L3, NFKBID, NFYC, NHEJ1, NHLRC3, NICN1, NIFK, NINJ2, NIPAL1, NIPBL, NIPSNAP1, NISCH, NKTR, NLE1, NLN, NMI, NMNAT1, NMUR2, NOL8, NOLC1, NOP16, NOP2, NOP58, NOPCHAP1, NPAS4, NPHP3, NPM3, NPNT, NPPC, NPRL2, NR1H4, NR2C2AP, NR6A1, NRBF2, NRDE2, NRG1, NRN1L, NSD1, NT5C3A, NT5DC3, NUB1, NUDT19, NUDT5, NXPH3, NYAP2, OAS2, OAS3, OASL, OCIAD1, ODAM, ODF2, OFD1, OGA, OLFM2, OPN3, OR10P1, OR13C3, OR1A1, OR1I1, OR2A2, OR2B2, OR2G6, OR2T34, OR2T4, OR4A47, OR4C46, OR4D9, OR51G1, OR52A5, OR52M1, OR56B1, OR5A2, OR5L1, OR5M3, OR5W2, OR6T1, ORAI1, ORMDL2, OSBPL8, OSM, OTOR, OTOS, OXGR1, OXNAD1, P2RY10, PABPC1, PABPC3, PALM, PAN2, PAN3, PAPOLG, PAQR5, PAQR7, PARD6A, PARP12, PATE1, PATL1, PAX2, PAX6, PBRM1, PCBP1, PCCA, PCDH19, PCGF2, PCSK4, PCYT1B, PDCD5, PDCD7, PDCL, PDK2, PDS5A, PDZD4, PEAK3, PELI2, PEMT, PENK, PES1, PEX13, PFN1, PGAM5, PHF1, PHF12, PHF7, PHGDH, PHLDA3, PIGT, PIGW, PIK3AP1, PIWIL2, PIWIL3, PKD1L1, PKN3, PKP1, PKP2, PLA2R1, PLAUR, PLBD1, PLCB4, PLEKHA5, PLEKHB1, PLEKHG6, PLIN4, PLK2, PLP2, PLSCR1, PLXNB1, PMEL, PNO1, PNP, PNPLA6, PNPT1, POFUT2, POGLUT1, POLD2, POLM, POLR1A, POLR1B, POLR1C, POLR1G, POLR3G, POU4F1, PP2D1, PPA1, PPFIBP2, PPIAL4G, PPP1R12C, PPP1R35, PPP1R42, PPP2R2D, PPP3R1, PPRC1, PPWD1, PQBP1, PRELID1, PREX1, PRICKLE3, PRIMPOL, PRKAR1A, PRKCE, PRMT2, PRMT2IP, PRMT3, PRMT7, PRNP, PROCR, PROM1, PRPS2, PRR11, PRR23D1, PRR23D2, PRR7, PRRX2, PRSS16, PRXL2C, PSAT1, PSG2, PSMB3, PSMB5, PSMB8, PSMB9, PSMC2, PSMC4, PSMD11, PSMD14, PSME2, PSME3, PSORS1C2, PTBP3, PTGR3, PTGS2, PTMS, PTOV1, PTPN13, PTPN2, PTX3, PUS10, PUS7, PWWP2A, PXN, PYROXD1, PYY, QSER1, QTMAN, R3HDM1, RAB24, RAB26, RAB37, RAB38, RAB40A, RAB5B, RABEP1, RABEP2, RABL6, RAD23A, RAET1E, RALGAPA1, RALGAPA2, RALGPS2, RANBP2, RANBP9, RAPGEF6, RASGEF1B, RASGRP3, RASL11A, RASSF1, RASSF9, RAX2, RBBP7, RBL2, RBM28, RBM34, RBM38, RBM39, RBM46, RBM5, RBM6, RBPMS, RCOR2, RCOR3, RCVRN, RECQL, REEP4, RELL2, RER1, RERE, RFC1, RFPL3, RFX4, RGS11, RGS22, RHBDD2, RHBDF2, RHCG, RHEB, RHNO1, RHOB, RHOG, RHPN2, RIF1, RIGI, RING1, RIOK1, RIPK1, RIPK2, RIPPLY3, RMDN2, RNASE1, RNF10, RNF123, RNF157, RNF19B, RNF20, ROPN1, ROR2, RP9, RPA4, RPH3AL, RPL18A, RPL19, RPL27A, RPL31, RPL37A, RPLP2, RPS2, RPS27A, RPS3, RPS7, RRP15, RRS1, RSAD2, RSL1D1, RSRP1, RTKN, RTP5, RUFY3, RUFY4, RUVBL1, RXRA, S100A11, SAA2, SACK1G, SACM1L, SAFB2, SAMD9L, SAP30L, SAPCD2, SAR1B, SARNP, SBSN, SCAF8, SCN4A, SCRN2, SCUBE2, SDS, SEC14L3, SELE, SELL, SEMA3B, SEMA7A, SENP7, SERBP1, SERF1A, SERF1B, SERINC1, SERPINB5, SERPINB6, SERPINB8, SERTAD2, SESN1, SETBP1, SETD2, SFMBT1, SFPQ, SFT2D2, SGCG, SGPP2, SH2B1, SH2B2, SH3BGRL3, SH3BP4, SH3PXD2A, SHFL, SHISA3, SHMT2, SHPRH, SHROOM1, SINHCAF, SIRPB1, SIX4, SLAMF7, SLC13A4, SLC16A13, SLC16A14, SLC17A8, SLC18A1, SLC1A4, SLC20A1, SLC22A10, SLC22A5, SLC25A20, SLC25A22, SLC25A25, SLC25A26, SLC25A42, SLC26A3, SLC26A5, SLC26A6, SLC31A1, SLC32A1, SLC35D4, SLC35F2, SLC35F3, SLC37A3, SLC38A5, SLC39A4, SLC39A6, SLC3A2, SLC43A3, SLC44A2, SLC49A3, SLC52A2, SLC61A1, SLC67A2, SLC6A17, SLC6A9, SLC7A11, SLC7A13, SLC9B2, SLC9D1, SLCO4C1, SLCO5A1, SLFN12, SMARCAL1, SMARCC2, SMIM23, SMPDL3B, SMYD5, SNAI1, SNCAIP, SNCB, SNRNP48, SNRNP70, SNRPN, SNX1, SNX10, SNX21, SNX25, SNX8, SON, SORCS2, SOX21, SOX9, SPAG16, SPAG8, SPATA20, SPATA6L, SPEM1, SPIB, SPINK8, SPMIP2, SPP2, SPRED2, SPRED3, SPTAN1, SRARP, SRD5A1, SRGN, SRPK1, SRSF5, SSB, SSBP1, ST8SIA1, ST8SIA5, STAC, STARD7, STAT1, STEAP3, STIL, STK38L, STMN4, STMP1, STRAP, STX16, STXBP5, SUOX, SUPV3L1, SURF2, SUV39H1, SVEP1, SVOPL, SYAP1, SYBU, SYCP3, SYNC, SYTL4, TAAR2, TAC1, TAC3, TAF1, TAF5L, TAFA1, TAFA3, TALDO1, TAMALIN, TANK, TAOK2, TAP1, TAPBPL, TARDBP, TAT, TATDN1, TBC1D10B, TBC1D12, TBC1D19, TBC1D9, TBPL2, TBX19, TBX2, TCEA2, TCEAL7, TCTN3, TDP1, TDRD7, TDRD9, TEAD4, TERF2IP, TET3, TEX22, TEX38, TFAM, TFG, TGM3, THNSL1, THOP1, THSD7A, TICAM2, TIGD1, TIGD6, TIMM10B, TIMM17B, TIMM22, TIMMDC1, TK2, TLCD1, TLCD3A, TLE1, TLE2, TLE6, TLX3, TM4SF1, TM7SF3, TMA7, TMEM102, TMEM115, TMEM123, TMEM132D, TMEM139, TMEM150B, TMEM165, TMEM169, TMEM182, TMEM200C, TMEM209, TMEM213, TMEM231, TMEM42, TMEM52, TMEM52B, TMEM89, TMEM91, TMPRSS6, TMSB10, TMT1A, TNF, TNFAIP6, TNFRSF21, TNFSF13B, TNFSF15, TNFSF9, TNKS, TNKS2, TNMD, TNN, TNPO3, TNRC6A, TNRC6C, TOMM40, TOP1MT, TPI1, TPRN, TRAPPC11, TRAPPC12, TREML1, TRIB3, TRIM14, TRIM21, TRIM23, TRIM29, TRIM3, TRIM38, TRIM41, TRIM5, TRIM52, TRIM6, TRIM69, TRMT9B, TRPV5, TRPV6, TSC22D1, TSHZ2, TSLIG3A, TSPAN14, TSPAN33, TSPAN5, TSR1, TSSC4, TTC14, TTC22, TTC28, TTLL3, TTLL4, TTLL7, TTLL9, TUBA1C, TUBA4A, TUBB4B, TUBGCP6, TXNDC9, TYSND1, TYW5, UBA52, UBALD1, UBE2B, UBE2G1, UBE2G2, UBE2J1, UBE2K, UBE2L6, UBR5, UBXN4, UCK2, UGT8, ULBP2, ULK2, ULK3, UNC119B, UNG, UQCC4, UQCRQ, URB2, USHBP1, USP12, USP18, USP19, USP33, USP39, USP42, USP48, USP5, USP6NL, UTP3, VEPH1, VGLL1, VILL, VN1R1, VPS13B, VPS13D, VPS26A, VPS72, VPS8, VRK2, VSIG10L, VSIG4, VSTM2B, VWA7, WARS1, WBP11, WDFY3, WDR12, WDR19, WDR20, WDR43, WDR6, WDR74, WDR75, WDR82, WDTC1, WFDC2, WNT5A, WNT6, WRAP73, WWTR1, XAF1, XPA, XPOT, YARS2, YBX2, YBX3, YDJC, YIF1A, YIPF2, YKT6, YLPM1, YRDC, YTHDC2, ZAR1L, ZBED1, ZBTB16, ZBTB17, ZBTB22, ZBTB37, ZBTB40, ZBTB47, ZC2HC1B, ZC3H11D, ZC3H15, ZC3HAV1L, ZC4H2, ZCCHC13, ZDHHC12, ZDHHC18, ZDHHC2, ZDHHC23, ZDHHC3, ZDHHC8, ZFAND3, ZFHX2, ZFP69B, ZFX, ZFYVE1, ZFYVE16, ZFYVE19, ZFYVE27, ZHX3, ZIC1, ZIK1, ZIM3, ZKSCAN3, ZMIZ2, ZMYND10, ZNF114, ZNF133, ZNF135, ZNF136, ZNF141, ZNF142, ZNF154, ZNF160, ZNF17, ZNF177, ZNF180, ZNF19, ZNF195, ZNF211, ZNF224, ZNF225, ZNF226, ZNF23, ZNF230, ZNF236, ZNF256, ZNF26, ZNF264, ZNF267, ZNF300, ZNF329, ZNF335, ZNF350, ZNF385D, ZNF404, ZNF407, ZNF416, ZNF418, ZNF419, ZNF436, ZNF44, ZNF440, ZNF442, ZNF445, ZNF446, ZNF502, ZNF513, ZNF518B, ZNF525, ZNF528, ZNF530, ZNF534, ZNF544, ZNF548, ZNF551, ZNF552, ZNF554, ZNF577, ZNF580, ZNF582, ZNF583, ZNF586, ZNF587, ZNF606, ZNF613, ZNF615, ZNF619, ZNF620, ZNF671, ZNF674, ZNF69, ZNF700, ZNF709, ZNF71, ZNF740, ZNF75A, ZNF763, ZNF772, ZNF773, ZNF776, ZNF777, ZNF780A, ZNF782, ZNF785, ZNF808, ZNF814, ZNF83, ZNF836, ZNF839, ZNF841, ZNRD2, ZSCAN18, ZSCAN30, ZSWIM4

Column: 41598_2020_69905_MOESM5_ESM.xlsx-3_3-Unnamed_28
Caption: MIR205HG and PCAT18 in both cohorts (R > 0.3 p-value < 0.05) (Supplementary data **3.1**)  Supplementary Data 3
Genes (1107): A2ML1, ABI3, ACAP1, ACAP2, ACP2, ACP5, ACSL5, ACY3, ADA2, ADAM19, ADAM28, ADAM8, ADAMDEC1, ADAMTSL4, ADAP2, ADAR, ADGRE1, ADGRE2, ADGRG5, ADORA2A, ADRB2, AFF1, AGAP2, AHR, AIF1, AIM2, AKAP5, AKNA, ALDH2, ALDH3B1, ALOX5, ALOX5AP, ALPK2, ALS2CL, AMPD3, ANKRD22, ANO9, ANXA8L1, AOAH, APBB1IP, APOBEC3A, APOBEC3B, APOBEC3C, APOBEC3D, APOBEC3F, APOBEC3G, APOBEC3H, APOBR, APOC1, APOC4, APOE, APOL1, APOL2, APOL3, APOL6, AQP9, ARAP1, ARAP2, ARHGAP15, ARHGAP25, ARHGAP26, ARHGAP27, ARHGAP30, ARHGAP45, ARHGAP9, ARL11, ARL14, ARPC1B, ASB9, ATP8B4, B2M, BACH1, BATF, BATF2, BCL2A1, BCL2L14, BCL3, BCL9L, BCO1, BFSP2, BICDL1, BIN2, BIRC3, BLNK, BMAL2, BMP2K, BST2, BTK, BTLA, BTN3A1, BTN3A2, BTN3A3, BTNL8, C11orf16, C11orf21, C16orf54, C1QA, C1QB, C1QC, C1R, C1S, C1orf162, C2, C3, C3AR1, C5AR1, C5orf58, CACNA2D4, CALCOCO2, CALHM6, CAPG, CAPN1, CARD11, CARD16, CARD9, CARNMT1, CASP1, CASP10, CASP4, CASP5, CASS4, CATSPER1, CBLN3, CCDC69, CCDC88B, CCL13, CCL18, CCL2, CCL22, CCL25, CCL3, CCL3L1, CCL4, CCL4L2, CCL5, CCL7, CCL8, CCNI2, CCR1, CCR2, CCR3, CCR4, CCR5, CCR6, CCR7, CCR8, CCRL2, CD14, CD163, CD2, CD200R1, CD226, CD244, CD247, CD27, CD274, CD28, CD300A, CD300C, CD300E, CD300LF, CD33, CD37, CD38, CD3D, CD3E, CD3G, CD4, CD40, CD40LG, CD47, CD48, CD5, CD52, CD53, CD6, CD68, CD69, CD7, CD70, CD72, CD74, CD80, CD84, CD86, CD8A, CD96, CDC42EP4, CDC42SE2, CEACAM21, CEACAM4, CFB, CFLAR, CGAS, CHIT1, CHMP5, CHRNA6, CHST11, CHST15, CIITA, CIMAP1B, CLCN4, CLEC12A, CLEC12B, CLEC17A, CLEC4A, CLEC4C, CLEC4D, CLEC4E, CLEC5A, CLEC6A, CLEC7A, CLIC2, CLIC3, CLNK, CMKLR1, CMPK2, CNDP2, COL6A5, COMMD8, CORO1A, COTL1, COXFA4L3, CR1L, CREB3L3, CRTAM, CSAG1, CSF1, CSF1R, CSF2, CSF2RA, CSF2RB, CST7, CTLA4, CTSC, CTSL, CTSS, CTSW, CXCL1, CXCL10, CXCL11, CXCL13, CXCL16, CXCL5, CXCL9, CXCR3, CXCR6, CXorf38, CXorf65, CYB5R4, CYBB, CYLD, CYP2S1, CYRIB, CYTH4, CYTIP, DAPP1, DAZL, DCANP1, DCHS2, DDO, DDX60, DDX60L, DEF6, DENND2D, DENND3, DHRS9, DHX58, DIAPH1, DNAJC5B, DNASE1L1, DOCK10, DOCK2, DOCK8, DOK2, DOK3, DPEP2, DPYD, DRAM1, DSE, DTX3L, EBI3, EDEM1, EFHD2, EFR3A, EGFL6, EHBP1L1, EHD4, EIF2AK2, ELF4, EMB, EMILIN2, EMP3, EOMES, EPB41L3, EPSTI1, ERAP1, ERO1A, ETV7, EVA1C, EVI2A, EVI2B, EXOC3L4, FAAH2, FAM20A, FAM78A, FAS, FASLG, FBP1, FBXO6, FBXW10, FBXW10B, FBXW5, FCAR, FCER1G, FCGR1A, FCGR2A, FCGR2B, FCGR2C, FCGR3A, FCGR3B, FCHSD2, FCRL2, FCRL3, FCRL5, FERMT3, FFAR4, FGD2, FGL2, FGR, FIGN, FKBP15, FKBP5, FLT3LG, FLVCR2, FMNL1, FNBP1, FOLR3, FOXP3, FPR1, FPR2, FPR3, FTH1, FUT7, FYB1, GAB3, GALM, GALNT18, GARIN5B, GBP1, GBP2, GBP3, GBP4, GBP5, GBP6, GBP7, GCH1, GCSAM, GFI1, GFOD1, GFPT2, GIMAP1, GIMAP2, GIMAP4, GIMAP5, GIMAP6, GIMAP7, GIMAP8, GJB3, GJD3, GLRX, GLT1D1, GM2A, GMFG, GMIP, GNG12, GNGT2, GNLY, GPA33, GPBAR1, GPR132, GPR141, GPR171, GPR174, GPR31, GPR37L1, GPR55, GPR65, GPR82, GPR84, GPSM3, GRB2, GRIN3A, GRK2, GRK3, GTSF1, GZMA, GZMB, GZMH, GZMK, GZMM, HAMP, HAVCR1, HAVCR2, HCAR2, HCAR3, HCK, HCLS1, HCST, HEATR9, HELZ2, HERC5, HERC6, HESX1, HFE, HK3, HLA-A, HLA-B, HLA-C, HLA-DMA, HLA-DMB, HLA-DOA, HLA-DOB, HLA-DPA1, HLA-DPB1, HLA-DQA1, HLA-DQA2, HLA-DQB1, HLA-DQB2, HLA-DRA, HLA-DRB1, HLA-DRB5, HLA-E, HLA-F, HLA-G, HMOX1, HPGD, HPSE, HS3ST3A1, HS3ST3B1, HSH2D, HTATIP2, HTRA4, HYAL4, ICAM1, ICAM4, ICOS, IDO1, IDO2, IFI16, IFI27, IFI30, IFI35, IFI44, IFI44L, IFI6, IFIH1, IFIT1, IFIT1B, IFIT2, IFIT3, IFIT5, IFITM1, IFNB1, IFNG, IFNL1, IFNL2, IFNL3, IGF2BP2, IGFLR1, IGSF6, IKBKE, IKZF1, IL10, IL10RA, IL12B, IL12RB1, IL13, IL15, IL15RA, IL16, IL17REL, IL18, IL18BP, IL18R1, IL18RAP, IL1A, IL1B, IL1R2, IL1RN, IL21, IL21R, IL23A, IL23R, IL27, IL27RA, IL2RA, IL2RB, IL2RG, IL32, IL40, IL4I1, IL4R, IL7, IL7R, IL9R, INO80, INPP5D, INSL3, IP6K3, IPPK, IRAK1, IRAK2, IRF1, IRF4, IRF5, IRF7, IRF8, IRF9, ISG15, ISG20, ITGAL, ITGAM, ITGAX, ITGB2, ITGB7, ITIH1, ITK, JADE2, JAK2, JAK3, JAML, KBTBD8, KCNA3, KCNAB2, KCNJ10, KCNK10, KCNK13, KIR2DL3, KIR2DL4, KIR3DL2, KIR3DL3, KLHDC7B, KLHL5, KLHL6, KLRC1, KLRC2, KLRC3, KLRC4, KLRD1, KLRK1, KMO, KRT2, KRT5, KSR1, KYNU, LACC1, LACTB, LAG3, LAIR1, LAIR2, LAMP3, LAP3, LAPTM5, LAT, LAT2, LAX1, LCK, LCP1, LCP2, LGALS2, LGALS3BP, LGALS9, LGALS9C, LGMN, LHFPL2, LILRA1, LILRA2, LILRA3, LILRA4, LILRA5, LILRA6, LILRB1, LILRB2, LILRB3, LILRB4, LIPA, LIPC, LPAR5, LPCAT4, LPXN, LRIF1, LRP8, LRRC25, LRRC8C, LRRFIP2, LST1, LTA, LTB, LY6D, LY75, LY86, LY9, LY96, LYN, LYPD3, LYSMD2, LYZ, M1AP, MAP3K14, MAP3K2, MAP4K1, MAPKAPK3, MARCHF1, MARCO, MAT2B, MAX, MBL2, MCC, MEFV, MEI1, MEP1A, MFNG, MFSD1, MGAT2, MGAT4B, MIA2, MICALL2, MICB, MILR1, MLKL, MMP20, MMP7, MNDA, MOB1A, MOB3B, MOCOS, MPEG1, MPP1, MR1, MS4A14, MS4A4A, MS4A6A, MS4A7, MSN, MSR1, MT1H, MVP, MX1, MX2, MYBPC2, MYBPC3, MYD88, MYEOV, MYO1A, MYO1F, MYO1G, MYO7A, N4BP1, NABP1, NADK, NAGS, NCEH1, NCF1, NCF2, NCF4, NCK1, NCKAP1L, NCR1, NCR3, NECAP2, NFAM1, NFE2L3, NFIL3, NFKB1, NFKB2, NFKBIA, NFKBIE, NHLRC3, NKG7, NLRC3, NLRC4, NLRC5, NLRP1, NLRP3, NME8, NMI, NMT1, NOCT, NOD2, NPHS1, NPL, NR1H3, NUAK2, NUB1, NUGGC, OAS1, OAS2, OAS3, OASL, OLR1, OPTN, OR52N4, ORM1, OSCAR, OSTF1, OTOF, OTUD4, OTULINL, P2RX7, P2RY10, P2RY12, P2RY13, P2RY6, PAPLN, PARP10, PARP12, PARP14, PARP15, PARP3, PARP8, PARP9, PARVG, PATL1, PATL2, PCED1B, PCYT1A, PDCD1, PDCD1LG2, PDE4A, PDE6G, PEAK3, PGLYRP4, PHF11, PIK3AP1, PIK3CD, PIK3CG, PIK3R5, PIK3R6, PILRA, PIM2, PKD1L2, PLA2G2D, PLA2G4C, PLA2G7, PLAAT4, PLAC8, PLCB2, PLCG2, PLCL2, PLEK, PLEKHA2, PLEKHB2, PLEKHF1, PLEKHG7, PLEKHM1, PLEKHO2, PLGRKT, PLSCR1, PLXNA1, PML, PPM1M, PPP1R18, PRAM1, PRDM1, PRF1, PRICKLE3, PRKCB, PRKCD, PRR13, PRR5L, PRSS1, PRSS12, PSAP, PSAPL1, PSMB10, PSMB8, PSMB9, PSME1, PSME2, PSTPIP1, PSTPIP2, PTAFR, PTCRA, PTGER4, PTGS1, PTK2B, PTPN1, PTPN22, PTPN6, PTPN7, PTPRC, PTPRCAP, PTPRE, PTPRO, PYCARD, PYDC1, PYGL, PYHIN1, RAB20, RAB27A, RAB33A, RAB42, RAC2, RASAL3, RASGEF1A, RASGEF1B, RASGRP4, RASSF4, RASSF5, RBMS1, RBP5, REC8, RELB, RELT, RENBP, RFX5, RGL4, RGS13, RGS18, RHBDF2, RHBDL2, RHOF, RHOG, RHOH, RIGI, RIPK2, RIPK3, RIPOR1, RNASE2, RNASE6, RNF19A, RNF19B, RNF213, RNF44, ROBO1, RP1, RPS6KA4, RSAD2, RTP3, RTP4, RUFY4, S100A14, S1PR3, S1PR4, SAA4, SAMD3, SAMD9, SAMD9L, SAMHD1, SAMSN1, SASH3, SCIMP, SCML4, SECTM1, SEL1L3, SELL, SELPLG, SEMA4D, SERPINA1, SERPINB1, SERPINB9, SERPING1, SFTPB, SH2B3, SH2D1A, SH2D2A, SH3KBP1, SH3TC1, SHKBP1, SIGLEC1, SIGLEC10, SIGLEC11, SIGLEC14, SIGLEC5, SIGLEC7, SIGLEC9, SIRPB2, SIRPD, SIRPG, SIT1, SLA, SLA2, SLAMF1, SLAMF6, SLAMF7, SLAMF8, SLC11A1, SLC12A3, SLC12A7, SLC15A3, SLC16A3, SLC17A9, SLC18A1, SLC22A4, SLC25A22, SLC25A43, SLC26A9, SLC27A2, SLC2A5, SLC2A6, SLC31A2, SLC34A2, SLC35F6, SLC36A1, SLC51A, SLC5A6, SLC6A12, SLC7A7, SLC8A1, SLC8B1, SLC9A7, SLC9A8, SLC9A9, SLCO2B1, SLFN12L, SLFN5, SMCO2, SMTNL1, SNAI3, SNX10, SNX20, SNX6, SOAT1, SOCS1, SOD2, SOWAHD, SP100, SP110, SP140, SP140L, SPATC1, SPATS2L, SPI1, SPIB, SPN, SPOCK2, SPPL2A, SQOR, SQSTM1, SRD5A1, SRGN, SSTR3, ST6GAL1, ST6GALNAC4, ST6GALNAC5, ST8SIA4, STAC3, STAMBPL1, STAP1, STAR, STARD4, STARD5, STAT1, STAT2, STAT3, STAT4, STAT5A, STK10, STK17B, STX11, SUCNR1, SULT1C2, SUSD3, SUSD6, SYNGR3, TAGAP, TAOK3, TAP1, TAP2, TAPBP, TAPBPL, TARP, TASL, TBC1D10C, TBX21, TBXAS1, TCIM, TCIRG1, TDRD7, TESPA1, TFEC, TGM2, THEMIS, THEMIS2, TIFAB, TIGIT, TIMD4, TIPE2, TLDC2, TLR1, TLR10, TLR2, TLR3, TLR4, TLR6, TLR7, TLR8, TMBIM1, TMC8, TMEM106A, TMEM140, TMEM150B, TMEM156, TMEM163, TMEM171, TMEM176A, TMEM176B, TMEM200A, TMEM268, TMEM273, TMEM52B, TMEM62, TMIGD2, TMOD3, TMPRSS11D, TNF, TNFAIP2, TNFAIP3, TNFAIP8, TNFRSF10A, TNFRSF14, TNFRSF1B, TNFRSF8, TNFRSF9, TNFSF10, TNFSF13B, TNFSF14, TNFSF15, TNFSF8, TNIP1, TNIP3, TNS3, TOGARAM2, TRABD2A, TRAF1, TRAF2, TRAF3, TRAFD1, TRANK1, TRAT1, TREML1, TREML2, TRIM10, TRIM14, TRIM15, TRIM16, TRIM21, TRIM22, TRIM34, TRIM47, TRIM5, TRIM56, TRIM6, TRIM69, TRIML2, TRPV2, TSPAN17, TTC16, TTC24, TTC39B, TTC9C, TVP23B, TXK, TYMP, TYROBP, UBA7, UBASH3A, UBD, UBE2L6, UBE2Z, UGCG, UNC13D, UNC93B1, USP15, USP18, USP25, VAV1, VCAM1, VNN2, VPS18, VSIG4, VSIR, WARS1, WAS, WDFY1, WDFY4, WIPF1, XAF1, XCL1, XCL2, XIRP1, XRN1, ZAP70, ZBED2, ZBP1, ZBTB25, ZC3H12D, ZC3HAV1, ZFYVE26, ZMYND15, ZNF267, ZNF683, ZNF80, ZNF804A, ZNF831, ZNFX1

Column: 41598_2020_69905_MOESM5_ESM.xlsx-3_3-Unnamed_32
Caption: MIR205HG and PCAT18 in both cohorts (R > 0.3 p-value < 0.05) (Supplementary data **3.1**)  Supplementary Data 3
Genes (719): A2ML1, A4GALT, ACAP1, ACE2, ACP5, ACSL5, ADAM8, ADAMDEC1, ADAP1, ADAR, ADGRE1, ADGRG5, ADM2, ADORA2A, AGAP2, AGTRAP, AIF1, AIM2, AK2, AKNA, ALDH3B1, ALOX5, ALOX5AP, ALS2CL, ANKRD22, ANO9, APOBEC3A, APOBEC3B, APOBEC3C, APOBEC3D, APOBEC3F, APOBEC3G, APOBEC3H, APOL1, APOL2, APOL3, APOL6, AQP9, ARHGAP25, ARHGAP27, ARHGAP45, ARHGAP9, ARL11, ARL14, ASS1, ATP6V0E1, ATP8B4, AVPI1, B2M, BATF, BATF2, BCL2A1, BCL3, BCO1, BICDL1, BIN2, BIRC3, BLNK, BST2, BTK, BTN3A3, C10orf95, C11orf16, C11orf21, C11orf86, C16orf54, C19orf38, C1QA, C1QB, C1QC, C1R, C1RL, C1S, C2, CALHM6, CAPG, CAPN1, CARD11, CARD16, CARD9, CASP1, CASP5, CATSPER1, CBLC, CBLN3, CCDC51, CCL15, CCL2, CCL25, CCL3, CCL4, CCL4L2, CCL5, CCL7, CCL8, CCR1, CCR5, CCRL2, CD14, CD2, CD226, CD244, CD247, CD27, CD274, CD300LF, CD37, CD38, CD3D, CD3E, CD3G, CD4, CD40LG, CD47, CD48, CD5, CD52, CD53, CD6, CD68, CD69, CD7, CD70, CD72, CD74, CD80, CD86, CD8A, CD8B, CDC42EP4, CEBPB, CELSR1, CFB, CHAC1, CHMP5, CHODL, CHRAC1, CHST11, CIB1, CIITA, CIMAP1B, CLEC12A, CLEC4A, CLEC4D, CLEC4E, CLEC6A, CLEC7A, CLIC3, CLYBL, CMPK2, CORO1A, COXFA4L3, CRTAM, CSAG1, CSF1R, CSF2, CSF2RA, CSF2RB, CST7, CSTA, CSTB, CTLA4, CTSS, CTSW, CXCL1, CXCL10, CXCL11, CXCL13, CXCL16, CXCL9, CXCR3, CXCR6, CXorf65, CYBB, CYRIB, CYTH4, CYTIP, DAPP1, DAZL, DCANP1, DDX60, DDX60L, DENND2D, DENND3, DHX58, DNASE2, DOK2, DOK3, DRAM1, DTX3L, EBI3, EFHD2, EFR3A, EIF2AK2, EIF4EBP3, ELF3, ELF4, EML2, EOMES, EPB41L3, EPSTI1, ETV7, EVA1C, EVI2B, EXOC3L4, FAAH2, FASLG, FBXO6, FBXW10, FCER1G, FCGR1A, FCGR3A, FERMT3, FGD2, FGD3, FGR, FLT3LG, FLVCR2, FMNL1, FOLR3, FPR2, FPR3, FUT7, FXYD2, FYB1, GALM, GALNT18, GBP1, GBP2, GBP3, GBP4, GBP5, GBP6, GBP7, GCH1, GIMAP2, GJB3, GLRX, GLT1D1, GM2A, GMIP, GNGT2, GNLY, GPBAR1, GPR132, GPR171, GPR37L1, GPR55, GPR65, GPR84, GPSM3, GZMA, GZMB, GZMH, HAMP, HAVCR2, HCK, HCST, HEATR9, HELZ2, HERC5, HERC6, HESX1, HFE, HK3, HLA-A, HLA-B, HLA-C, HLA-DMA, HLA-DMB, HLA-DOB, HLA-DPA1, HLA-DPB1, HLA-DQA1, HLA-DQA2, HLA-DRA, HLA-DRB1, HLA-E, HLA-F, HLA-G, HSH2D, HTRA4, ICAM1, ICAM4, ICOS, IDO1, IDO2, IFI27, IFI27L1, IFI30, IFI35, IFI44, IFI44L, IFI6, IFIH1, IFIT1, IFIT1B, IFIT2, IFIT3, IFIT5, IFITM1, IFITM3, IFNB1, IFNG, IFNL1, IFNL2, IFNL3, IGF2BP3, IGFLR1, IGSF6, IKBKE, IKZF1, IL10RA, IL12RB1, IL15, IL15RA, IL18, IL18BP, IL18RAP, IL1A, IL1B, IL1R2, IL1RN, IL21R, IL23A, IL27, IL27RA, IL2RA, IL2RB, IL2RG, IL32, IL34, IL4I1, IL7, IL9R, INSL3, IRF1, IRF4, IRF7, IRF8, IRF9, ISG15, ISG20, ITGAL, ITGAM, ITGAX, ITGB2, ITGB7, JAK2, JAK3, KCNJ10, KCNK13, KIAA0513, KIAA0930, KIR2DL3, KIR2DL4, KIR3DL2, KLHDC7B, KLHL38, KLRC1, KLRC2, KLRC3, KLRD1, KLRK1, KYNU, LACC1, LACTB, LAG3, LAIR1, LAMP3, LAP3, LAPTM5, LAT2, LAX1, LCP2, LEMD1, LGALS3, LGALS3BP, LGALS9, LGALS9C, LILRA3, LILRA5, LILRB1, LILRB2, LILRB3, LILRB4, LIPC, LPXN, LRRC25, LRRC8C, LRRFIP2, LRSAM1, LST1, LTA, LY6E, LYN, LYSMD2, MAL2, MAP3K8, MAP4K1, MAPK8IP2, MARCO, MEFV, MEI1, MICB, MLKL, MMP7, MNDA, MOB3B, MROH1, MSLN, MUC1, MUC16, MVP, MX1, MX2, MYD88, MYO1F, MYO1G, MYO7A, N4BP1, NCEH1, NCF1, NCF2, NCF4, NCK1, NCKAP1L, NFAM1, NFKB2, NFKBIA, NFKBIB, NFKBID, NFKBIE, NKG7, NLRC3, NLRC5, NMI, NOD2, NPHS1, NR1H3, NUB1, OAS1, OAS2, OAS3, OASL, OPTN, OR52N4, ORM1, OSCAR, OSTF1, OTOF, P2RY6, PARP10, PARP12, PARP14, PARP15, PARP3, PARP9, PARVG, PATL2, PCED1B, PCGF5, PCK2, PDCD1, PDCD1LG2, PDE6G, PDXK, PDZK1IP1, PFKP, PGGHG, PGLYRP4, PHF11, PIGB, PIK3CD, PILRA, PIM2, PIM3, PITX1, PKD1L2, PLA2G2D, PLAAT4, PLCB2, PLCG2, PLD1, PLEK, PLGRKT, PLSCR1, PML, PRAM1, PRF1, PRICKLE3, PRKCD, PRR13, PRRT2, PRSS12, PRSS3, PSAPL1, PSMB10, PSMB8, PSMB9, PSME1, PSME2, PSTPIP1, PSTPIP2, PTPN6, PTPN7, PTPRCAP, PXT1, PYCARD, PYHIN1, RAB20, RAB27A, RAB42, RAC2, RAET1E, RASAL3, RASD2, RASGEF1A, RASSF4, RCL1, RDH10, REC8, RELB, RENBP, RFX5, RGL4, RHBDF2, RHBDL2, RHOF, RHOG, RIGI, RINL, RIPK2, RIPK3, RNF19B, RNF207, RNF213, RNF44, RPGRIP1, RPS6KA4, RSAD2, RTP4, RUFY4, S100A14, S100A4, S100P, S1PR4, SAA1, SAA2, SAA4, SAMD3, SAMD9, SAMD9L, SAMHD1, SAMSN1, SASH3, SCML4, SCO2, SECTM1, SELPLG, SERPINA1, SERPINB1, SERPING1, SFTPB, SH2D2A, SHFL, SIGLEC1, SIGLEC10, SIGLEC11, SIGLEC5, SIGLEC7, SIGLEC9, SIRPD, SIRPG, SIT1, SLA, SLA2, SLAMF1, SLAMF6, SLAMF7, SLAMF8, SLC15A3, SLC17A9, SLC18A1, SLC25A28, SLC25A43, SLC26A9, SLC27A2, SLC2A5, SLC2A6, SLC3A2, SLC52A1, SLC6A12, SLC71A2, SLC7A5, SLC7A7, SLC8B1, SLFN12L, SMCO2, SMTNL1, SNX10, SNX20, SOCS1, SOD2, SOWAHD, SP100, SP110, SP140, SP140L, SPATC1, SPI1, SPIB, SPN, SQOR, SQSTM1, SRD5A1, SRGN, ST6GALNAC5, STAC3, STAP1, STARD5, STAT1, STAT2, STAT4, STX11, STYK1, SUSD3, SYNGR2, SYNGR3, TAGAP, TAP1, TAP2, TAPBP, TAPBPL, TARP, TASL, TBC1D10C, TBC1D22A, TBX21, TCF20, TCIRG1, TDRD7, TESPA1, TFEC, TGM1, THEMIS2, TIFAB, TIGIT, TIPE2, TLR1, TLR2, TLR6, TLR8, TMC8, TMEM140, TMEM150B, TMEM156, TMEM165, TMEM171, TMEM176A, TMEM176B, TMEM52B, TMEM62, TMIGD2, TMPRSS3, TNF, TNFAIP2, TNFAIP3, TNFRSF14, TNFRSF1B, TNFRSF9, TNFSF10, TNFSF13B, TNIP1, TNIP3, TOGARAM2, TRABD, TRAF1, TRAF2, TRAF3IP3, TRAT1, TREX1, TRIM14, TRIM21, TRIM22, TRIM47, TRIM69, TRPV2, TTC24, TTC7A, TVP23B, TYMP, TYROBP, UBA7, UBASH3A, UBD, UBE2L6, UNC13D, UNC93B1, USP18, USP43, VAMP8, VAV1, VCAM1, VNN2, VXN, WARS1, WAS, XAF1, XCL1, XCL2, XIRP1, ZAP70, ZBED2, ZBP1, ZBTB18, ZMYND15, ZNF683, ZNFX1
